Gene lists read by software from the paper's tables and supplementary files (Rummagene). Names were converted to human gene symbols, whatever the organism studied; row order is not kept.

Genes (1048): AAK1 ABCG1 ABHD8 ABI1 ABI3 ACAA2 ACSL6 ACTB ACTR2 ACTR3 ADA ADD1 ADHFE1 ADI1 ADNP2 AEBP2 AGK AHNAK AKAP13 AKAP8L AKT3 ALDH9A1 ALDOA ANAPC11 ANAPC15 ANAPC5 ANK3 ANKHD1 ANKLE2 ANKRD10 ANKRD11 ANKRD12 ANKZF1 ANP32A ANP32E ANXA1 ANXA2 ANXA6 AP2M1 AP3S1 AP4S1 APBB3 APH1B APMAP APOBEC3C APOBEC3G APOL2 APPL1 APTX ARAP2 ARF6 ARHGAP1 ARHGAP25 ARHGAP4 ARHGAP9 ARHGDIB ARID4A ARL16 ARL4C ARL6IP5 ARLN ARPC1B ARPC2 ARPC3 ARPC5 ARRB2 ARRDC3 ATAT1 ATF6B ATG10 ATIC ATM ATP1B3 ATP23 ATP5F1A ATP5F1B ATP5F1E ATP5IF1 ATP5MC2 ATP5ME ATP5MF ATP5MG ATP5PF ATP5PO ATP6AP1 ATPAF1 ATRX AVL9 B2M B4GALT1 BAG3 BAK1 BAZ1A BCAS2 BCAS4 BCLAF1P2 BDP1 BEST1 BHLHE40 BIN1 BIN2 BIRC6 BLMH BLOC1S1 BLOC1S6 BNIP1 BOD1 BOLA2 BOLA2B BRD3OS BRK1 BSG BTG2 C12orf75 C16orf54 C19orf25 C1QBP C1orf56 C6orf62 C9orf78 CAB39 CALCOCO2 CALM1 CALM2 CALM3 CAP1 CAPZA1 CAPZB CASP8 CAST CAT CBX3 CBX6 CBX7 CCDC186 CCDC93 CCL4 CCL5 CCNDBP1 CCNH CCNL1 CCNT2 CCR7 CD101 CD160 CD2 CD27 CD3D CD3G CD47 CD52 CD53 CD55 CD69 CD74 CD8A CD99 CDC123 CDC25B CDC26 CDC42SE1 CDC42SE2 CDK17 CEMIP2 CENATAC CENPC CEP70 CFL1 CHCHD2 CHMP2A CHMP4A CHMP6 CHP1 CITED2 CKAP4 CKLF CKS2 CLCC1 CLCF1 CLEC2B CLEC2D CLIC1 CLIC3 CLN3 CLN8 CNN2 CNOT1 CNOT9 COG7 COMMD5 COMMD6 COP1 COPS9 COPZ1 COQ10B CORO1A CORO1C COTL1 COX14 COX17 COX5A COX6A1 COX6C COX7A2 COX7B COX7C COX8A COXFA4 CPNE1 CREBRF CRIPT CSK CSRNP1 CST7 CTNNA1 CTNNB1 CTPS1 CTSC CTSO CTSW CUL3 CXCR4 CYB561A3 CYBA CYCS CYRIB DAD1 DAZAP2 DBI DCTN6 DDIT4 DDX18 DDX24 DDX3X DDX5 DDX56 DENND5A DENR DGLUCY DHPS DIABLO DNAJB1 DNM2 DNPEP DOCK11 DOK2 DRAP1 DUSP1 DUSP11 DUSP2 DUSP23 DYM DYNC1H1 EAF1 ECH1 ECI2 EEF1A1 EEF1E1 EIF1 EIF2A EIF2B1 EIF2S3 EIF3I EIF4A2 EIF4B EIF4G2 EIF4H EIF5B ELOC EMB EMC4 EMC9 EMP3 ENO1 ENO3 ENY2 EOMES EPC1 EPRS1 EPS15 EPSTI1 ERBIN ERCC2 ERP29 ERVK3-1 ESYT1 EVI2A EZR F2R F8 FABP5 FASTKD1 FASTKD2 FBXO6 FBXO7 FBXW5 FCRL6 FERMT3 FGD3 FGFBP2 FHL1 FKBP11 FKBP3 FNBP1 FOS FOXJ3 FOXN3 FOXO3 FTH1 FXYD7 G6PD GABARAP GABPB2 GADD45B GALT GAPDH GBP1 GBP2 GBP5 GCHFR GDI2 GGA1 GGA2 GIMAP1 GLB1 GLRX5 GLTP GMFB GNAI3 GNAS GNG5 GNL3 GOLGA8B GOLGB1 GPD2 GPR132 GRK6 GSTP1 GTF2IRD2B GTF3C6 GTPBP10 GTPBP4 GTPBP6 GUSB GZMA GZMB GZMH GZMK GZMM H1-2 H1-3 H1-4 H2AC19 H2AC20 H2BC4 H3-3B HADHA HARBI1 HAUS3 HCLS1 HCST HDLBP HECTD2 HERPUD1 HIGD2A HINT1 HIPK3 HLA-A HLA-C HLA-DPA1 HLA-DPB1 HLA-DQA1 HLA-DQA2 HLA-DQB1 HLA-DRA HLA-DRB1 HLA-DRB5 HLA-E HM13 HMGB1 HMGB2 HMGN2 HNRNPA2B1 HNRNPA3 HNRNPH1 HPRT1 HPS1 HPS6 HSD17B10 HSP90AB1 HSPA5 HSPA8 IARS1 ICAM3 ID2 IDH2 IDH3B IDI1 IER2 IFI27L2 IFI35 IFITM1 IFITM2 IFNG IFT25 IFT74 IK IKZF1 IKZF3 IL10RB IL12RB1 IL17RA IL2RG IL32 IL7R ILF2 INTS10 IQSEC1 IRF2 IRF3 IRF9 ISG15 ITGAL ITGB2 ITGB7 ITK ITM2A ITPR1 ITPR3 JPT1 JUN JUNB KANSL1 KAT14 KBTBD2 KDSR KGD4 KHNYN KIF2A KIFBP KLF6 KLF9 KLHDC3 KLRC4-KLRK1 KLRD1 KLRG1 KLRK1 KPNA2 KTN1 LAG3 LAIR1 LAT LBH LBR LCK LCP1 LCP2 LDHA LDHB LIMD2 LIME1 LIMS1 LMAN1 LOC102724594 LPXN LRPAP1 LRRC37A3 LSM12 LSP1 LTA4H LTV1 LUC7L3 LY6E LYAR LYPLA1 LYST M6PR MACF1 MAL MAML1 MAP2K3 MAP3K20 MAP3K8 MAP4K1 MAP7D3 MAPKAPK5 MARCHF7 MATK MEA1 MEAF6 MEAK7 MED1 MED13 MESD METTL16 MFGE8 MFSD1 MIA2 MICOS10 MIER1 MIF MIGA2 MINPP1 MLF1 MON1A MPC1 MPHOSPH8 MRFAP1L1 MRPL10 MRPL14 MRPL20 MRPL41 MRPL51 MRPL55 MRPL57 MRPL9 MSN MSTO1 MT-ATP6 MT-ATP8 MT-CO1 MT-CO2 MT-CO3 MT-CYB MT-ND3 MT-ND4 MT-ND4L MT-ND5 MT-ND6 MT1X MTMR1 MTREX MVD MXRA7 MYADM MYEF2 MYL12A MYL12B MYL6 MZT2B NAA38 NACA NAXE NBDY NBEAL1 NBPF11 NCBP2AS2 NCOA1 NCOR2 NDST2 NDUFA1 NDUFA11 NDUFA3 NDUFA6 NDUFB2 NDUFB8 NDUFS6 NEIL1 NEMF NFATC3 NFIL3 NFKBIA NFKBIL1 NGLY1 NHERF1 NIN NKG7 NOL10 NOP16 NOTCH2 NOTCH2NLA NPC1 NPIPA1 NPIPB4 NPM1 NRDE2 NSG1 NUCLEOLIN NUDT16L1 NUDT19 NUP37 NUS1 OAZ1 OFD1 OGT OPA3 ORC4 OST4 OSTC OSTF1 OXLD1 PA2G4 PAFAH1B2 PAN3 PAPOLA PARK7 PARP1 PARP10 PARP14 PCGF5 PCMT1 PCNX3 PDCD2 PDCD6 PDE4B PDE6D PDHB PDIA6 PEPD PEX3 PFDN5 PFKP PFN1 PGAM1 PGD PHACTR4 PHB1 PHF11 PI4KB PIGO PIGT PIH1D1 PIK3IP1 PIK3R1 PIP4K2A PITRM1 PKM PKN1 PLAAT4 PLAC8 PLEK PLEKHB2 PMAIP1 PNISR PNN PNO1 POLD4 POLR1E POLR2L POMP PPHLN1 PPIA PPP1CA PPP1CB PPP1R12A PPP1R16A PPP1R18 PPP2CA PPP2R2D PPP2R5C PPP2R5D PPP4R1 PRF1 PRKCB PRKCH PRP4K PRPF39 PRR29 PRRT3 PSAP PSMA2 PSMA7 PSMB10 PSMB2 PSMB3 PSMB8 PSMB9 PSMC3 PSMD4 PSME1 PSME2 PSTK PTGER4 PTMA PTP4A2 PTP4A3 PTPA PTPN12 PTPN18 PTPN22 PTPN6 PTPRC PTPRCAP PTS PVRIG PYURF RAB11A RAB37 RAB3GAP1 RAB4A RAB5C RAB5IF RAB8A RABAC1 RABGAP1L RAC1 RAC2 RAD23A RAD54L2 RALY RAP1A RAP2B RAPGEF6 RASGRF2 RASSF3 RBBP4 RBCK1 RBM25 RBM3 RBM34 RBM39 RBX1 REC8 RECQL RELL1 RER1 RESF1 REX1BD RGS1 RGS2 RHEB RILPL2 RIPOR2 RNASEK RNF10 RNF11 RNF125 RNF139 RNF167 RNF213 RNF4 RNF40 RNF5 RO60 RPL11 RPL14 RPL15 RPL21 RPL22 RPL23A RPL24 RPL26 RPL27A RPL28 RPL30 RPL31 RPL34 RPL35A RPL36A RPL36AL RPL37 RPL39 RPL4 RPL5 RPL6 RPL7 RPL7A RPL9 RPLP0 RPLP1 RPS12 RPS13 RPS14 RPS15A RPS16 RPS19BP1 RPS20 RPS23 RPS24 RPS25 RPS26 RPS27 RPS27A RPS3A RPS4X RPS5 RPS6 RPS7 RPSA RPSA2 RSL24D1 RTF1 RWDD1 RWDD3 RWDD4 S100A4 S100A6 S1PR1 SAFB SAMD3 SAMD9L SAMHD1 SAP18 SAR1A SASH3 SAT1 SC5D SCGB3A1 SCP2 SDHA SDHAF4 SDHD SEC13 SEC62 SEC63 SEL1L SEL1L3 SELPLG SEM1 SENP7 SEPTIN1 SEPTIN6 SEPTIN7 SERF2 SERPINB9 SERTAD3 SET SF3B1 SF3B5 SFXN5 SH2D3A SH3BGRL SH3BGRL3 SH3D19 SHISAL2A SHKBP1 SIGMAR1 SIKE1 SIPA1 SKA2 SKIC8 SKP1 SLAMF7 SLC25A45 SLC25A46 SLC25A5 SLC26A11 SLC36A1 SLC38A2 SLC52A2 SLC75A1 SLFN12L SLU7 SLX1B SMARCE1 SMDT1 SNRNP27 SNRPB2 SNRPD2 SNRPE SNX17 SNX9 SOD1 SON SORL1 SP110 SPATA13 SPCS2 SPICE1 SPINT2 SPN SPON2 SPPL2A SREK1 SRGN SRP14 SRPK2 SRRT SRSF3 SRSF6 SRSF9 SS18L2 SSBP4 ST3GAL1 STARD7 STAT1 STK16 STK17A STMP1 STOM STOML2 STRAP STRBP STRN3 STUB1 STX8 SUB1 SUMO1 SUMO2 SUPT16H SURF2 SVIP SYF2 SYNE1 SYNE2 SYNJ1 SYNJ2 SYVN1 TADA3 TALDO1 TAP1 TAPBP TAPBPL TARS2 TAX1BP1 TAX1BP3 TBC1D15 TBCK TCF25 TCOF1 THRAP3 TIA1 TIMCC TIMM13 TIMM50 TIMM8A TIMMDC1 TLK1 TM2D2 TM9SF3 TMA7 TMBIM4 TMBIM6 TMED3 TMEM107 TMEM126A TMEM14C TMEM181 TMEM208 TMEM230 TMEM258 TMEM260 TMEM59 TMEM97 TMSB10 TMSB4X TMTC3 TMX1 TNFAIP3 TNFRSF10A TNFSF8 TNIK TNRC6A TOB1 TOGARAM2 TOMM7 TOX TPI1 TPM3 TPP2 TPRKB TPT1 TRA2A TRABD TRAF7 TRAM1 TRAPPC1 TRAPPC4 TRIM59 TRMT112 TRPS1 TSPAN14 TTC39C TTYH2 TUBA1B TUFM TXK TXN TXNL4A TYMP TYW1 U2AF1 UBA3 UBAP1 UBASH3B UBB UBE2B UBE2L3 UBE2L6 UBE2V1 UBL5 UBL7 UBR2 UCP2 UFL1 UHRF2 UNK UQCR10 UQCR11 UQCRB UQCRFS1 USP11 USP33 UTRN UXT VAMP5 VAMP7 VAPA VASP VCF1 VCP VPS26C VRK1 VRK3 WASHC2C WDR26 WDR33 WDR43 WIPF1 WNK1 WNT7A WTAP WWP2 XAF1 XBP1 XCL2 XPC XRCC6 XXYLT1 YBX1 YIF1B YPEL3 YWHAH YWHAQ YWHAZ YY1 ZC3HAV1 ZDHHC4 ZFAND2A ZFC3H1 ZFP36L2 ZFX ZMAT3 ZMYM2 ZNF226 ZNF266 ZNF28 ZNF350 ZNF431 ZNF432 ZNF468 ZNF566 ZNF638 ZNF805 ZNF83 ZSCAN30 ZSCAN32 ZYX
Column: 41467_2022_35281_MOESM7_ESM.xlsx-CL_Trajectories_DGE-gene
Caption: genes between clusters revealed additional heterogeneity, with clusters from early time points (clusters 3, **4**)  Supplementary Data 4

Genes (977): AAMDC ABCD4 ABHD12 ABL1 ACAP1 ACP1 ACSL6 ACSS1 ACTB ACTR1A ADHFE1 ADNP2 ADORA2A ADRM1 AGO1 AGTPBP1 AGTRAP AHCYL1 AHNAK AIMP1 AKAP13 AKAP9 AKIRIN1 AKR1B1 ALDOA ALG13 AMIGO2 ANAPC5 ANGEL2 ANKHD1 ANKMY1 ANKRD11 ANKRD12 ANKRD13D ANKRD28 ANKRD36B ANKRD36C ANP32A ANXA1 ANXA11 ANXA5 AOAH AP2M1 AP3S1 APAF1 APBB1IP APH1B APOBEC3C APOBEC3G APPL1 ARGLU1 ARHGAP15 ARHGAP17 ARHGAP4 ARHGEF18 ARHGEF3 ARID4A ARL3 ARLN ARMCX6 ARPC1B ARPC2 ARPC3 ARPC4 ARRDC3 ASH1L ASXL2 ATF1 ATG2A ATG2B ATG4B ATP5F1D ATP5MG ATP5MJ ATP5PB ATP6V0E1 ATRIP ATRX B2M B3GLCT B4GALT1 B4GALT7 BBIP1 BBS1 BCL2L11 BCLAF1 BCLAF1P2 BDH1 BICD1 BICDL1 BIN1 BIN2 BLOC1S1 BLOC1S6 BLVRB BNIP3 BOD1L1 BOLA2 BOLA2-SMG1P6 BOLA2B BORCS5 BRD3 BRD7 BRMS1 BSCL2 BSG BTG2 BTN3A3 BUD31 BZW1 C11orf21 C12orf75 C1QBP C1orf56 C6orf62 CABIN1 CALCOCO2 CALM1 CALM2 CALM3 CAMK4 CAP1 CAPZA1 CAPZB CASP8 CAST CAT CCAR1 CCDC126 CCDC186 CCDC69 CCDC7 CCDC93 CCL5 CCNDBP1 CCNH CCNI CCNL1 CCNT1 CCNY CD151 CD3D CD3E CD3G CD44 CD47 CD52 CD55 CD69 CD74 CDC25B CDC27 CDC40 CDC42SE2 CDK11B CDK17 CDK5RAP3 CEMIP2 CEP350 CERK CFL1 CGGBP1 CHCHD2 CHD2 CHD8 CHMP3 CHP1 CHRAC1 CHST12 CHTF8 CISD1 CKLF-CMTM1 CKS2 CLASP1 CLCF1 CLEC2B CLSTN3 CMPK1 CNN2 CNPY2 COA1 COMMD6 COPZ1 CORO1A COX15 COX6B1 COX6C COX7A2 COX8A CPD CRIP1 CRKL CSDE1 CSE1L CST7 CTBP1 CTCF CTDSP1 CTNNB1 CTR9 CTSS CUL4A CYBA CYC1 CYRIB CYTH1 CZIB DALRD3 DAP3 DAXX DAZAP2 DBI DBNL DBP DCAF1 DCAF8 DDHD2 DDX10 DDX17 DDX24 DDX39B DDX3X DDX5 DEK DENND1C DENND4C DGKZ DHX36 DLG1 DNAJA1 DNAJA2 DNAJB1 DNAJC3 DNAL4 DNTTIP2 DPY19L4 DR1 DUSP1 DUSP2 DYNC1H1 DYNC1LI2 EAF1 ECH1 EDC3 EDRF1 EEF1A1 EEF1D EFCAB14 EFHD2 EGLN1 EID1 EIF1 EIF2S3 EIF3I EIF3K EIF4EBP2 EIF4G2 EIF4G3 EIF6 ELAVL1 ELF2 ELL ELMO1 ELMO2 ELOA ELOVL1 EMB EMC7 EMC9 EML3 EMP3 ENC1 ENG ENPP4 ENY2 EPRS1 EPS15 EPSTI1 ERBIN ERO1B ETF1 ETFRF1 ETV3 EVI2B EVL EXOC2 EXOSC9 EZH2 EZR FAIM FAM76B FANCL FAS FBXW11 FCRL3 FCRL6 FGR FKBP11 FKBP3 FNBP1 FNBP4 FNDC3B FOSB FRAT2 FRG1 FRS2 FTL FUBP3 FXYD7 FYB1 G3BP1 G3BP2 GABARAP GABPB2 GAK GAPDH GBP2 GBP4 GCC2 GDI1 GET3 GGA1 GHDC GIT2 GLG1 GLIPR2 GLRX GLRX3 GLTP GMIP GNA13 GNAS GNG2 GNG5 GOLGA2 GOLGB1 GOPC GPATCH2 GPR137 GPS2 GRINA GRK6 GTF2A2 GTF2E1 GTF2F1 GTF2H2 GTF2H3 GTF2IRD2B GTPBP6 GUK1 GZF1 GZMA GZMH GZMK GZMM H1-10 H1-2 H1-3 H1-4 H2AC17 H2AC20 H3-3A H3-3B H3C1 H4C3 HAUS3 HBS1L HCFC1 HCST HERPUD1 HINT1 HIP1R HLA-DPA1 HLA-DQB1 HLA-DRA HLA-G HMGA1 HMGB1 HMGB2 HNRNPA2B1 HNRNPC HNRNPD HNRNPR HNRNPU HP1BP3 HPS6 HSD17B10 HSD17B11 HSP90AB1 HSPA5 HSPA8 HTATSF1 HUWE1 ICAM3 ID2 IDH3A IDH3B IFFO1 IFI27L2 IFNG IK IKZF1 IKZF3 IL12RB1 IL2RB IL2RG IL4R ILF3 INPP5D INPP5K INSIG1 INTS10 IRF1 ISCU ISG15 ITGA4 ITGB1 ITGB2 ITGB7 ITK ITM2B ITPKB JAKMIP2 JMJD6 JUN JUNB KANSL1 KAT6B KAT7 KCNA3 KCTD9 KDM3B KDM5A KDSR KIF22 KLF6 KLHL22 KLRK1 KMT2A KMT2E KPNA5 LAMTOR1 LCP1 LCP2 LDHA LEMD3 LETMD1 LIME1 LIPA LITAF LNPEP LPCAT3 LPIN1 LRBA LRRC8C LRRC8D LRRFIP1 LSM12 LSP1 LTV1 LUC7L3 LY6E LY6G5C MACF1 MAD1L1 MALSU1 MANBA MAP1LC3B MAP4 MAPK1 MAPK1IP1L MAPK8 MAPKAPK5 MBNL1 MCM7 MDM2 MED13 MED13L MED30 MEPCE METAP1 METTL16 METTL21A MFN1 MIER1 MIS18A MKNK1 MLLT3 MMS22L MOB1A MRI1 MRPL10 MRPL2 MRPL20 MRPL9 MRPS33 MSL1 MSN MT-ATP8 MT-CO1 MT-CO3 MT-CYB MT-ND1 MT-ND2 MT-ND3 MTDH MTMR1 MTPN MTX1 MUTYH MVP MYH9 MYL12A MYL12B MYL6 MYO1F N4BP2L2 NACA NBAS NBDY NBEAL2 NBPF1 NBR1 NCF1 NCOA3 NCOR1 NCOR2 NDE1 NDUFA1 NDUFA5 NDUFA6 NDUFA9 NDUFV1 NEK7 NFE2L2 NFKBIA NHERF1 NIN NKG7 NKTR NOD1 NPIPB12 NPIPB3 NPIPB4 NPM3 NR2C2 NRBP1 NRDE2 NSD3 NSUN2 NT5C3B NTAN1 NUBPL NUCLEOLIN NUP88 ODC1 OFD1 OGFOD1 OGFOD3 OGT ORAI1 OSTC OSTF1 OXR1 OXSM PABPC1 PAFAH1B1 PAFAH1B2 PAIP2 PARK7 PAXBP1 PBDC1 PCBP4 PCF11 PCGF6 PCMT1 PCMTD2 PCNX1 PDCD4 PDCD6IP PDE6D PDXK PELI1 PFDN1 PFDN2 PFDN5 PFN1 PGM1 PGM2L1 PGM3 PHF3 PHF6 PHIP PIK3R1 PIM3 PIP4K2A PLEKHA1 PLEKHB2 PLEKHJ1 PLEKHO1 PLIN2 PLSCR3 PLXDC1 PMAIP1 PNISR PNRC1 PNRC2 POLD1 POLD4 POLG2 POLR2J PPA1 PPCS PPHLN1 PPIA PPM1A PPP1CB PPP1R12A PPP1R12B PPP1R15A PPP1R2 PPP2R3C PPP2R5D PPP6C PPRC1 PRDM1 PREX1 PRKAG1 PRKCH PRKX PRMT1 PRR13 PRR14 PRR5 PRRC2C PSMA2 PSMA4 PSMA6 PSMB9 PSMD10 PSMD3 PSME1 PSME2 PTEN PTGER4 PTK2B PTMA PTPN18 PTPN22 PTPN4 PTPN7 PTPRC PUM3 PWP1 PXN PYHIN1 PYM1 QTRT2 R3HDM2 RAB11A RAB37 RAB3GAP1 RAB4B RAB5B RAB5IF RAB8A RAD21 RAMAC RAP1A RAP2C RASGEF1B RBBP4 RBBP6 RBL2 RBM26 RBM38 RBM39 RBM48 RBMS1 RESF1 RETREG2 RGS2 RHOA RHOB RHOF RINL RIOK3 RIPOR2 RLF RNF125 RNF149 RNF181 RNF213 RNF25 RNF38 RNF8 ROCK1 RPE RPL15 RPL21 RPL22 RPL23A RPL24 RPL26 RPL27A RPL30 RPL34 RPL36A RPL36AL RPL4 RPL5 RPL6 RPL7 RPL7A RPLP1 RPN1 RPN2 RPS10-NUDT3 RPS12 RPS15A RPS2 RPS20 RPS21 RPS24 RPS25 RPS26 RPS27 RPS27A RPS27L RPS28 RPS29 RPS3A RPS6 RPS7 RPS8 RRAGC RSL24D1 RSPRY1 RWDD1 S100A4 S1PR1 S1PR4 SAFB SAMD10 SAMD9L SAMTOR SAP18 SAR1A SCML4 SCP2 SDHA SEC13 SEC14L2 SEC23IP SEC31A SEC61B SEC62 SELL SEPHS2 SEPTIN1 SEPTIN2 SEPTIN6 SEPTIN9 SERPINB9 SERTAD1 SESN1 SET SF3B2 SF3B6 SFPQ SGCB SH3BGRL SH3BGRL3 SH3D19 SHARPIN SHKBP1 SIKE1 SIRPG SKAP1 SKIC3 SKP1 SLAIN2 SLAMF6 SLC25A3 SLC25A46 SLC25A5 SLC26A11 SLC27A5 SLC33A1 SLC35D1 SLC35E3 SLC38A1 SLC39A8 SLC44A2 SLFN12L SLU7 SLX1A SMAD2 SMARCAD1 SMARCC1 SMDT1 SMIM8 SMN1 SNF8 SNRNP200 SNX5 SOD1 SON SP100 SP110 SP140L SPATA13 SPCS3 SPHK2 SPON2 SPRING1 SPTY2D1 SQOR SRGN SRP14 SRPK2 SRR SRRM2 SRSF2 SRSF6 SRSF7 SRSF8 SSBP1 SSBP4 SSR1 STARD7 STAT1 STAT2 STAT5A STK17A STK38 STK4 STRAP STUB1 SUMF2 SUMO2 SUN2 SUPT16H SVIP SYNC SYNE1 SYNE2 SYNJ1 SYVN1 SZRD1 TAB3 TAF15 TAGLN2 TAX1BP1 TBCC TBCK TBK1 TCEAL3 TCF12 TCTN3 TECR TERF1 TGFBR3 THRAP3 TIMM17A TM9SF2 TMA7 TMBIM4 TMED2 TMEM167B TMEM203 TMEM258 TMF1 TMSB10 TMSB4X TMUB1 TMX1 TMX4 TNFSF12 TNIP1 TNK2 TOB1 TOP6BL TOX TPI1 TPM3 TPT1 TRAF2 TRAF7 TRAM1 TRAPPC1 TRAPPC2 TRAPPC2L TSG101 TTC38 TTLL4 TULP4 TXLNG TXNL4A TXNL4B TYW5 U2AF1 UBA3 UBAC1 UBASH3B UBE2A UBE2D2 UBE2E1 UBE2E3 UBE2J1 UBE2V1 UCP2 UFC1 USP15 USP20 USP3 USP34 USP7 UTRN VAMP5 VASP VAT1 VAV3 VBP1 VDAC2 VMA12 VPS13B VPS13C VPS26C VPS28 VRK3 WAC WAPL WASF2 WDR33 WIPF1 WNK1 WTAP WWC3 WWOX XPA XPC XPO6 XRN2 YPEL3 YTHDF3 YWHAQ YWHAZ ZBED5 ZBTB20 ZBTB4 ZC3H12D ZCCHC2 ZDHHC24 ZFP36L2 ZFX ZMYND8 ZNF107 ZNF148 ZNF263 ZNF264 ZNF28 ZNF32 ZNF345 ZNF408 ZNF430 ZNF561 ZNF570 ZNF587 ZNF644 ZNF654 ZNF672 ZNF683 ZNF766 ZNHIT6 ZP3 ZYX
Column: 41467_2022_35281_MOESM7_ESM.xlsx-MCRL-GPR_Trajecroties_DGE-gene
Caption: genes between clusters revealed additional heterogeneity, with clusters from early time points (clusters 3, **4**)  Supplementary Data 4

Paper: PMC9729230 (part 2 of 2)
